Paper: PMC4758070
Source: Rummagene, which extracts columns of genes from supplementary tables. Genes are given as human symbols even where the study used another organism, and not in the table's order.

Column: srep21134.nxml--Unnamed_0
Caption: variants within 7 different genes were subjected to independent validation by real-time quantitative RT-PCR (**Table 2**)  The 22 variants selected for RT-PCR validationΔASERNA-seq p-valueicd-ASERALBDFNA5MS4A7CTSCLILRB1LILRB2Static ASEGBP3NOTCH2NLZDBF2KCNMB3SLC12A7EPSTI1SYNMCPNE7
Genes (13): CPNE7, CTSC, EPSTI1, GBP3, GSDME, KCNMB3, LILRB1, LILRB2, MS4A7, RALB, SLC12A7, SYNM, ZDBF2

Column: srep21134-s5.xls-all_sig_hits_tab-Table_S7_All_1389_genes_with_significant_static_ASE_according_to_GeneiASE_including_meta-analysis
Caption: Supplementary Table S7
Genes (1242): A4GALT, ABCA1, ABCC5, ABHD12, ABHD17A, ABHD3, ABO, ABR, ABRAXAS1, ACAD10, ACAD9, ACADM, ACBD4, ACO1, ACO2, ACOT9, ACP5, ACP6, ACSS1, ACTN1, ADA2, ADAM17, ADAM19, ADAMDEC1, ADAMTS14, ADAP1, ADAR, ADARB2, ADAT1, ADCY9, ADGRE1, ADGRE2, ADORA3, AFDN, AFF3, AFG2A, AFG2B, AGMAT, AGPAT2, AHRR, AK3, AKAP19, AKT3, ALKBH3, ALKBH5, ALMS1, ALOX12, ALPK1, AMACR, AMPD3, AMZ1, ANAPC2, ANK3, ANKDD1A, ANKLE2, ANKRD22, ANKRD28, ANKRD33B, ANKRD36, ANKRD36B, ANKRD55, ANKRD9, ANPEP, ANXA6, AOAH, APIP, APOE, APOL1, APOL2, APOLD1, AQP9, ARAP1, AREL1, ARF4, ARHGAP22, ARHGAP25, ARHGAP9, ARL1, ARL14EP, ARL17A, ARL3, ARL6IP6, ARNT2, ARPC2, ARPC5, ARPIN-AP3S2, ARRB2, ARSA, ARVCF, ASAH1, ASB13, ASRGL1, ATAD1, ATG16L1, ATG7, ATP11A, ATP2C2, ATP8B4, ATP9A, AXIN2, B3GALNT2, B4GALNT3, B4GALT4, BAIAP2, BAIAP2L1, BANP, BBS12, BCAS4, BCL2A1, BCL3, BEX4, BICDL1, BID, BIN3, BKGD, BLTP3A, BOD1, BRD9, BRWD1, BTN2A2, BTN3A1, BTN3A2, BTNL3, BUD31, C10orf88, C11orf21, C14orf132, C1QL3, C1orf174, C1orf52, C2CD2L, C2CD4A, C3, C3AR1, CA12, CA13, CAND2, CAPZB, CARD11, CARD8, CARD9, CARMIL3, CARS1, CARS2, CASP1, CASP5, CASP8, CAST, CATSPERG, CBL, CBLN3, CBR3, CBS, CC2D1B, CCDC127, CCDC183, CCDC69, CCDC82, CCDC93, CCHCR1, CCL18, CCL24, CCT7, CCZ1B, CD101, CD109, CD151, CD163L1, CD22, CD247, CD44, CD48, CD58, CD59, CD80, CD93, CD96, CD99, CDC16, CDC25B, CDCP1, CDH4, CDIN1, CDK11A, CDK11B, CDK5, CDK5R1, CDK5RAP2, CDKL1, CEACAM21, CENPK, CEP20, CERK, CES1, CHCHD5, CHI3L1, CHI3L2, CHMP1A, CHURC1, CIAO3, CIB1, CLCN7, CLEC12A, CLEC2D, CLEC4D, CLIC2, CLMN, CMPK1, CNDP2, CNOT3, CNPY3, COG6, COL13A1, COL18A1, COL23A1, COL5A3, COL6A1, COLEC12, COLGALT2, COMMD2, COQ3, CPA5, CPAP, CPNE5, CPNE7, CPSF1, CRACD, CREB5, CRISPLD2, CROCC, CRTAP, CRY1, CRYZ, CSF1, CSF1R, CSGALNACT1, CSNK1D, CTNNBIP1, CTR9, CTSB, CTSC, CTSF, CTSH, CTSW, CWF19L1, CWF19L2, CXCL1, CXCL16, CXCL8, CYB5A, CYBA, CYFIP1, CYLD, CYP4F3, CYP4V2, CYP51A1, CYREN, CYRIA, CYTH4, D2HGDH, DAB2, DAGLA, DAPK1, DAPP1, DBH, DCHS1, DCPH1, DCPS, DCTN2, DCTN5, DCUN1D4, DDR1, DDX11, DDX5, DDX50, DDX60L, DENND2D, DENND3, DGKQ, DHRS4, DHRS4L2, DHTKD1, DIP2A, DIS3L, DLG5, DMAC2, DMAC2L, DNAAF1, DNAJB6, DNM3, DNTTIP1, DOCK11, DOCK9, DSC1, DTX2, DUSP4, DYNC1LI2, DYSF, E2F2, E2F4, ECHDC3, EDEM1, EDN1, EEA1, EED, EEF1A1, EFNA1, EHD2, EI24, EIF2AK2, EIF2S3, EIF3B, EIF5, EIF5A, EIF6, ELK4, ELL, ELOB, ELOVL5, ELP2, ENDOD1, ENDOU, ENO3, ENOSF1, EOGT, EPHX2, EPPK1, EPSTI1, ERAP1, ERAP2, ERGIC1, ERICH1, ERN1, ERV3-1, ESYT2, ETFB, ETFRF1, ETS1, ETS2, ETV6, ETV7, EVC, EXOC3, F5, FAM107B, FAM120B, FAM194C, FAM20C, FAN1, FBN2, FBP1, FBRSL1, FBXO25, FCAR, FCGBP, FCGR2C, FCHO2, FCHSD2, FCMR, FCN1, FCRL3, FCRL6, FES, FGD3, FLNB, FLYWCH1, FMN1, FMN2, FN1, FN3KRP, FNIP2, FOXJ2, FRA10AC1, FRG1, FRMD8, FTSJ3, FUCA1, FURIN, FYB1, FYCO1, FYN, GAA, GAB3, GAK, GALM, GALT, GARRE1, GBP1, GBP3, GCLC, GDI2, GFER, GFPT2, GGT5, GLIS3, GLT1D1, GLTP, GLUD1, GLUL, GM2A, GMCL1, GMCL2, GMIP, GNA12, GNAI3, GNAS, GNG2, GNLY, GNPDA2, GOLGA8A, GPR180, GPR35, GRAMD1A, GRB10, GSDMB, GSDMD, GSDME, GSE1, GSPT1, GSTCD, GSTM3, GSTZ1, GTF2B, GTF3C2, GTPBP10, GTPBP3, GTPBP6, GUCY1A2, GYPC, GYS1, HADHB, HAGH, HAGHL, HAL, HAS1, HASPIN, HBEGF, HCLS1, HDAC2, HDAC4, HDAC7, HDHD5, HEATR3, HEATR6, HELB, HERC2, HFE, HIC2, HIF1A, HIP1, HK2, HLA-A, HLA-B, HLA-C, HLA-DOB, HLA-DPA1, HLA-DPB1, HLA-DQA1, HLA-DQB1, HLA-DRA, HLA-DRB1, HLA-F, HMGN1, HMGN4, HNRNPK, HNRNPL, HOXB2, HOXB3, HPGD, HPS1, HS1BP3, HS3ST3B1, HSD17B7, HSF1, ICOSLG, IDI2, IDO1, IDO2, IDS, IFI44L, IFI6, IFNAR2, IFT140, IGFLR1, IGHMBP2, IKBKE, IKZF2, IL13, IL13RA1, IL18RAP, IL1B, IL1R1, IL1RN, IL24, IL32, IL9R, ILK, INF2, INSIG1, INSR, INTS10, INTS9, IQCB1, IRF2, IRF4, IRF5, IRF8, ITGAE, ITGAL, ITGB1BP1, ITGB2, ITGB3, ITGB8, IVNS1ABP, JAK3, JAML, JAZF1, JUP, KANK2, KANSL1, KATNAL2, KCNC3, KCNE1, KCNE5, KCNMB3, KCNQ1, KCTD20, KIAA1671, KIF19, KIR2DL1, KIR2DL4, KIR2DS4, KIR3DL1, KIR3DL2, KLF2, KLHDC4, KLRB1, KLRC2, KLRC3, KLRC4, KLRG1, KMO, KNOP1, KRAS, KRT72, KRT73, L3HYPDH, L3MBTL4, LAMB3, LAMP2, LAMP3, LAP3, LCP1, LDLR, LDLRAD4, LDLRAP1, LGALS9, LGALS9C, LGMN, LILRA1, LILRA6, LILRB1, LILRB2, LILRB3, LIMS1, LINS1, LIPA, LIPT2, LITAF, LMF1, LMTK2, LOC728392, LONRF3, LPCAT1, LPCAT2, LPIN1, LPL, LRFN3, LRPAP1, LRRC14, LRRC23, LRRC28, LRRC59, LRRC61, LRRN2, LSG1, LSM7, LSS, LTA4H, LTF, LTV1, LYN, MAD2L1, MAF, MAGOHB, MAN1C1, MAN2A1, MANBA, MAP2K2, MAP3K3, MAP3K5, MAP3K7CL, MAPK11, MAS1, MASTL, MB21D2, MC1R, MCOLN2, ME3, MED15, MED16, MED24, MEGF6, MEI1, MFAP5, MFGE8, MFHAS1, MFN1, MFSD12, MFSD6, MGAM, MGLL, MGRN1, MIB2, MICA, MICB, MICOS10, MINK1, MKNK1, MKNK2, MLC1, MLIP, MLKL, MMD, MMP19, MMP25, MMP9, MPC1, MPHOSPH6, MPRIP, MRE11, MRI1, MRPL17, MRPL43, MRPS2, MRPS22, MS4A1, MS4A14, MS4A7, MSH4, MSI2, MSR1, MTERF4, MTG2, MTMR1, MTMR3, MTNAP1, MTRF1L, MTSS1, MTUS1, MUL1, MVD, MX1, MYBL2, MYH11, MYH3, MYO15B, MYO1F, MYOM2, N4BP2L1, NAA60, NACC2, NADSYN1, NAGPA, NAMPT, NAP1L4, NAPB, NAPRT, NARF, NBPF1, NBPF14, NBPF9, NCALD, NCBP2, NCR3LG1, NDST1, NDUFA10, NDUFB1, NECTIN2, NEFH, NEU4, NF1, NFATC2, NFIC, NFKBIE, NFXL1, NHP2, NINJ1, NINL, NIPAL2, NLRC4, NLRP1, NLRP2, NLRP3, NLRP6, NME4, NMI, NMNAT3, NMT2, NOC4L, NOL11, NOTCH2, NPC1, NPEPPS, NPL, NPTXR, NQO2, NRP1, NSUN4, NT5DC2, NTSR1, NUP85, OAS1, OBSCN, ODF2, OGFOD3, OLFM4, OLIG2, OPN3, OR52N4, ORC2, ORM1, OSBP, OSBPL5, OSCAR, OSGEP, OXR1, P2RX1, P2RX4, P2RX7, P2RY1, P2RY13, P2RY2, PABPC1, PADI2, PAGR1, PALD1, PAM, PARP12, PARP14, PARP15, PASK, PATJ, PBLD, PCDH12, PCGF3, PCMTD2, PCSK7, PDE4D, PDE4DIP, PDE5A, PDE9A, PDIA3, PDIA4, PDPN, PDPR, PECAM1, PER3, PEX6, PFKP, PIDD1, PIGA, PIGB, PIGH, PILRB, PINK1, PIP4K2A, PITPNA, PKIB, PLA2G4C, PLA2G6, PLBD1, PLCG2, PLCXD1, PLD1, PLD3, PLEC, PLEKHG2, PLEKHN1, PLPP6, PLSCR1, PLXNB2, PLXND1, PMF1-BGLAP, PMP22, PNKP, PNMA3, PNPLA2, PNPT1, PNRC1, POC1B, POC5, POFUT3, POLE, POLR2I, POLR2J, POMP, POR, POU6F1, PPIE, PPIG, PPM1A, PPM1K, PPP1R2, PPP1R37, PPP2R5C, PPP4R3B, PPP6C, PRAM1, PRDM15, PREX1, PRKAG2, PRKAR1B, PRKCH, PRPF4, PRR5, PRR5L, PSD4, PSMD1, PSMD13, PSTPIP1, PTK2B, PTP4A3, PTPN18, PTPRM, PTTG1IP, PUS3, PXK, PYGB, PYHIN1, QTGAL, RAB11FIP3, RAB1B, RAB29, RAB31, RAB38, RAB3IL1, RAB5B, RABEP1, RABGGTA, RAD52, RAD54B, RAI14, RALGDS, RAP1A, RASA4, RASGRP3, RASSF4, RB1, RBAK, RBBP4, RBL2, RBM19, RBM34, RBM41, RBMS1, RCC2, RCL1, RCSD1, RDH13, RESF1, RFC1, RGS12, RHBDF2, RHEX, RHOH, RIC3, RIGI, RIN1, RMI2, RNASET2, RNF141, RNF144B, RNF167, RNF168, RNF44, RNPEP, RPAIN, RPF2, RPH3AL, RPL28, RPL31, RPS11, RPS16, RPS2, RPS6, RPSA, RRBP1, RRP12, RRP7A, RTKN2, RUBCN, RUBCNL, RUFY1, S100B, SAMD10, SAMD9, SAMSN1, SAP30L, SARDH, SASH1, SAYSD1, SCD5, SCML4, SCRN1, SCRN2, SDHA, SEC11C, SEC13, SEC14L1, SEC22B, SEC31B, SEMA4D, SERINC2, SERPINA1, SERPINB1, SERPINB6, SERPINB9, SESTD1, SETD9, SETDB2, SETX, SGSH, SH3BGRL2, SH3BP2, SH3BP5, SH3PXD2B, SH3TC1, SH3YL1, SHC1, SHISAL2A, SHLD1, SHMT1, SIGLEC1, SIGLEC12, SIGLEC5, SIPA1L2, SIRAL2, SIRPA, SIRPB1, SIRPB2, SIRT2, SKIC2, SKP2, SLAMF8, SLC11A1, SLC12A2, SLC12A7, SLC12A8, SLC13A4, SLC16A3, SLC16A4, SLC17A5, SLC1A3, SLC1A5, SLC1A7, SLC22A4, SLC22A5, SLC24A4, SLC25A13, SLC25A24, SLC25A29, SLC25A37, SLC25A38, SLC25A5, SLC30A5, SLC35E2B, SLC36A1, SLC37A2, SLC39A11, SLC39A8, SLC43A2, SLC45A4, SLC46A3, SLC67A1, SLC68A1, SLC71A2, SLC7A11, SLC7A5, SLC7A7, SLC7A8, SLC9A3, SLC9A4, SLC9A8, SLCO3A1, SLF2, SLFN12, SLFN12L, SLFN5, SMAD2, SMAD5, SMARCD1, SMC2, SMCO4, SMIM3, SMPD1, SMTNL1, SMYD4, SMYD5, SNAP29, SNAPC4, SNAPC5, SNED1, SNRPD2, SNU13, SNX1, SNX19, SOAT1, SOWAHD, SP100, SPATA2, SPATA20, SPG7, SPI1, SPON2, SPP1, SPPL2B, SPSB1, SPTBN5, SRGAP2B, SRI, SS18, STAG3, STAT1, STEAP4, STIM1, STK24, STRIP2, STX11, STX1A, STX2, SULT1A1, SUMF1, SUMF2, SVEP1, SYNGR1, SYNJ2, SYNM, TAB2, TACSTD2, TADA1, TAF2, TAL1, TANGO2, TAP1, TAP2, TAPBPL, TARP, TAX1BP1, TBC1D2, TBC1D4, TBC1D8, TBC1D9B, TC2N, TCFL5, TDRD6, TECPR2, TENM1, TES, THBS1, THEM4, THEMIS2, THUMPD1, TIA1, TIFA, TIGIT, TIMM44, TJP3, TLDC2, TLR8, TM4SF1, TM7SF3, TMA16, TMEM14A, TMEM156, TMEM170B, TMEM176A, TMEM176B, TMEM220, TMEM244, TMEM268, TMEM273, TMEM44, TMEM45B, TMEM51, TMEM53, TMEM63A, TMEM71, TMTC4, TNFRSF10A, TNFRSF10D, TNFRSF1B, TNFRSF6B, TNIP1, TNK2, TNS1, TOX, TP53INP1, TPCN2, TPM1, TPM2, TPP2, TPST2, TRA2B, TRAP1, TRAPPC12, TRAPPC9, TREM1, TREML4, TRIAP1, TRIM16, TRIM26, TSGA10, TSNARE1, TSPAN3, TTC12, TTC3, TTC38, TTC39B, TTYH2, TTYH3, TUB, TUBG2, TXN, TXNRD2, TYW1, TYW1B, TYW2, U2AF1L4, UBA2, UBA52, UBASH3A, UBE2A, UBE2I, UBE2L6, UBE2N, UBE4B, UBR5, UBXN4, UHRF1, ULK3, UPF3A, USP14, UTP14C, UVSSA, VAC14, VAPB, VARS2, VASH1, VHL, VMAC, VNN1, VNN2, VPS41, VPS53, VSIG8, WARS1, WARS2, WDFY1, WDR11, WDR5, WNK1, WNT5A, WRNIP1, WWC2, WWC3, XBP1, XCL2, XIAP, XRRA1, XXYLT1, YBEY, YTHDC1, YTHDC2, YWHAZ, ZBTB33, ZBTB49, ZC3H12C, ZC3H12D, ZDBF2, ZDHHC20, ZFC3H1, ZFP14, ZFP28, ZFP3, ZFP36L1, ZFP57, ZFP90, ZFYVE28, ZHX2, ZKSCAN7, ZMYND11, ZNF100, ZNF107, ZNF143, ZNF155, ZNF185, ZNF208, ZNF25, ZNF28, ZNF283, ZNF302, ZNF320, ZNF331, ZNF33B, ZNF502, ZNF506, ZNF516, ZNF528, ZNF546, ZNF579, ZNF580, ZNF589, ZNF597, ZNF598, ZNF605, ZNF611, ZNF641, ZNF701, ZNF718, ZNF77, ZNF772, ZNF780A, ZNF793, ZNF80, ZNF805, ZNF83, ZNF84, ZNF879, ZNF880, ZNF883, ZSCAN18

Column: srep21134-s3.xls-all_sig_hits_tab-Table_S5_All_19_genes_with_significant_icd-ASE_according_to_GeneiASE_including_meta-analysis
Caption: Supplementary Table S5
Genes (19): CCDC50, CD101, CNOT2, CTSC, CXCL16, GSDME, HMGXB4, LILRA1, LILRB1, LILRB2, LPL, MASTL, RAB14, SLFN5, SMCO4, SPP1, STEAP4, SULF2, TTYH2

Column: srep21134-s6.csv--Edsgard_et_al_Detection_and_validation_of_condition-dependent_and_static_allele-specific_expression_in_human_primary_white_blood_cells_from_un-phased_RNA-seq_data
Caption: Supplementary Table S8a
Genes (1031): A4GALT, ABCA1, ABCC5, ABHD12, ABHD17A, ABHD3, ABO, ABR, ABRAXAS1, ACAD9, ACADM, ACBD4, ACO1, ACO2, ACOT9, ACP5, ACP6, ACSS1, ACTN1, ADA2, ADAM17, ADAM19, ADAMDEC1, ADAMTS14, ADAP1, ADAR, ADARB2, ADAT1, ADCY9, ADGRE1, ADGRE2, ADORA3, AFF3, AFG2B, AGMAT, AGPAT2, AHRR, AK3, AKAP19, AKT3, ALKBH5, ALOX12, ALPK1, AMACR, AMPD3, AMZ1, ANAPC2, ANK3, ANKDD1A, ANKLE2, ANKRD22, ANKRD28, ANKRD33B, ANKRD36, ANKRD55, ANPEP, ANXA6, AOAH, APIP, APOL1, APOL2, APOLD1, AQP9, ARAP1, ARHGAP22, ARHGAP25, ARHGAP9, ARL14EP, ARL17A, ARL3, ARL6IP6, ARNT2, ARPC2, ARPC5, ARPIN-AP3S2, ARRB2, ARSA, ARVCF, ASAH1, ASB13, ASRGL1, ATAD1, ATG16L1, ATG7, ATP11A, ATP2C2, ATP8B4, ATP9A, B3GALNT2, B4GALNT3, B4GALT4, BAIAP2, BAIAP2L1, BANP, BBS12, BCAS4, BCL2A1, BCL3, BEX4, BICDL1, BID, BIN3, BKGD, BLTP3A, BOD1, BRD9, BRWD1, BTN2A2, BTN3A1, BTN3A2, BUD31, C11orf21, C14orf132, C1QL3, C1orf174, C1orf52, C2CD2L, C3, C3AR1, CA12, CAPZB, CARD11, CARD8, CARD9, CARS1, CARS2, CASP1, CASP5, CASP8, CAST, CBLN3, CBR3, CBS, CC2D1B, CCDC127, CCDC183, CCDC69, CCDC82, CCDC93, CCHCR1, CCL18, CCL24, CCT7, CCZ1B, CD101, CD109, CD163L1, CD22, CD247, CD44, CD48, CD58, CD59, CD80, CD93, CD96, CD99, CDC16, CDC25B, CDCP1, CDH4, CDK11A, CDK11B, CDK5R1, CDK5RAP2, CDKL1, CEACAM21, CENPK, CEP20, CERK, CHI3L1, CHI3L2, CHMP1A, CHURC1, CIAO3, CIB1, CLCN7, CLEC12A, CLEC2D, CLMN, CMPK1, CNDP2, CNOT3, CNPY3, COG6, COL13A1, COL18A1, COL6A1, COLEC12, COLGALT2, COMMD2, CPA5, CPAP, CPNE5, CPNE7, CPSF1, CRACD, CREB5, CRISPLD2, CROCC, CRTAP, CRY1, CRYZ, CSF1, CSF1R, CSGALNACT1, CSNK1D, CTNNBIP1, CTR9, CTSB, CTSC, CTSF, CTSH, CTSW, CWF19L1, CWF19L2, CXCL16, CXCL8, CYB5A, CYBA, CYFIP1, CYLD, CYP4F3, CYP4V2, CYP51A1, CYREN, CYRIA, CYTH4, D2HGDH, DAGLA, DAPK1, DAPP1, DBH, DCPH1, DCPS, DCTN2, DCTN5, DCUN1D4, DDR1, DDX11, DDX50, DDX60L, DENND2D, DENND3, DGKQ, DHRS4, DHRS4L2, DHTKD1, DIP2A, DIS3L, DLG5, DMAC2, DMAC2L, DNAAF1, DNAJB6, DNM3, DNTTIP1, DOCK11, DOCK9, DTX2, DUSP4, DYNC1LI2, DYSF, ECHDC3, EDEM1, EDN1, EEA1, EED, EFNA1, EI24, EIF2AK2, EIF2S3, EIF3B, EIF5, EIF5A, EIF6, ELK4, ELOVL5, ELP2, ENDOD1, ENO3, ENOSF1, EOGT, EPPK1, EPSTI1, ERAP1, ERAP2, ERGIC1, ERICH1, ERV3-1, ESYT2, ETFB, ETFRF1, ETS1, ETS2, ETV6, ETV7, EVC, EXOC3, F5, FAM107B, FAM120B, FAM194C, FAM20C, FAN1, FBP1, FBRSL1, FBXO25, FCAR, FCGBP, FCGR2C, FCHO2, FCHSD2, FCMR, FCN1, FCRL3, FCRL6, FES, FGD3, FLNB, FLYWCH1, FMN1, FN1, FOXJ2, FRA10AC1, FRG1, FRMD8, FURIN, FYB1, FYCO1, FYN, GAA, GAB3, GAK, GALM, GALT, GARRE1, GBP1, GBP3, GCLC, GDI2, GFER, GLIS3, GLT1D1, GLTP, GLUD1, GLUL, GM2A, GMIP, GNAI3, GNAS, GNG2, GNLY, GNPDA2, GOLGA8A, GPR180, GPR35, GRAMD1A, GSDMB, GSDMD, GSDME, GSE1, GSPT1, GSTCD, GSTM3, GSTZ1, GTF3C2, GTPBP10, GTPBP6, GUCY1A2, GYS1, HADHB, HAGHL, HAL, HAS1, HASPIN, HCLS1, HDAC2, HDAC4, HDAC7, HDHD5, HEATR3, HELB, HERC2, HFE, HIC2, HIF1A, HIP1, HK2, HLA-A, HLA-B, HLA-C, HLA-DOB, HLA-DPA1, HLA-DPB1, HLA-DQA1, HLA-DQB1, HLA-DRA, HLA-DRB1, HLA-F, HMGN1, HNRNPK, HNRNPL, HOXB2, HOXB3, HPS1, HS1BP3, HS3ST3B1, HSD17B7, ICOSLG, IDO1, IDO2, IDS, IFI44L, IFI6, IFNAR2, IFT140, IGHMBP2, IKZF2, IL13RA1, IL18RAP, IL1B, IL1R1, IL1RN, IL24, IL32, IL9R, ILK, INF2, INSIG1, INSR, IQCB1, IRF2, IRF4, IRF8, ITGAE, ITGAL, ITGB1BP1, ITGB2, ITGB3, ITGB8, IVNS1ABP, JAK3, JAML, JAZF1, KANK2, KANSL1, KCNC3, KCNE5, KCNMB3, KCNQ1, KCTD20, KIAA1671, KIR2DL1, KIR3DL1, KIR3DL2, KLF2, KLHDC4, KLRB1, KLRC3, KLRG1, KMO, KNOP1, KRAS, KRT72, L3HYPDH, LAMB3, LAMP2, LAMP3, LCP1, LDLR, LDLRAD4, LDLRAP1, LGMN, LILRA1, LILRA6, LILRB1, LILRB2, LILRB3, LIMS1, LINS1, LIPA, LIPT2, LITAF, LMF1, LONRF3, LPCAT1, LPCAT2, LPIN1, LPL, LRPAP1, LRRC14, LRRC23, LRRC59, LRRN2, LSG1, LSM7, LSS, LTA4H, LTF, LTV1, LYN, MAF, MAGOHB, MAN2A1, MANBA, MAP2K2, MAP3K3, MAP3K5, MAPK11, MAS1, MASTL, MB21D2, MC1R, MCOLN2, MED16, MED24, MEGF6, MEI1, MFAP5, MFGE8, MFHAS1, MFN1, MFSD12, MFSD6, MGAM, MGLL, MGRN1, MIB2, MICA, MICB, MICOS10, MINK1, MKNK1, MKNK2, MLIP, MLKL, MMP25, MMP9, MPC1, MPHOSPH6, MRE11, MRI1, MRPL43, MRPS22, MS4A14, MS4A7, MSI2, MSR1, MTERF4, MTG2, MTMR1, MTMR3, MTNAP1, MTRF1L, MTSS1, MTUS1, MUL1, MVD, MX1, MYH11, MYH3, MYO15B, MYO1F, N4BP2L1, NACC2, NADSYN1, NAGPA, NAMPT, NAP1L4, NAPB, NBPF1, NBPF14, NBPF9, NCALD, NCBP2, NCR3LG1, NDST1, NDUFA10, NDUFB1, NECTIN2, NEFH, NF1, NFATC2, NFIC, NFKBIE, NINJ1, NLRC4, NLRP1, NLRP2, NLRP3, NLRP6, NME4, NOC4L, NOL11, NOTCH2, NPC1, NPEPPS, NPL, NPTXR, NQO2, NRP1, NTSR1, OBSCN, OGFOD3, OLFM4, OLIG2, OPN3, ORC2, ORM1, OSBPL5, OSCAR, OSGEP, P2RX1, P2RX7, P2RY13, P2RY2, PABPC1, PADI2, PAGR1, PALD1, PAM, PARP12, PARP14, PARP15, PASK, PATJ, PCDH12, PCGF3, PCMTD2, PCSK7, PDE4D, PDE4DIP, PDE5A, PDE9A, PDPR, PECAM1, PEX6, PFKP, PIDD1, PIGB, PIGH, PILRB, PINK1, PIP4K2A, PITPNA, PKIB, PLA2G4C, PLA2G6, PLCG2, PLCXD1, PLD1, PLD3, PLEC, PLEKHG2, PLPP6, PLSCR1, PLXNB2, PLXND1, PMP22, PNKP, PNMA3, PNPLA2, PNPT1, PNRC1, POC1B, POC5, POFUT3, POLE, POLR2I, POLR2J, POR, POU6F1, PPIE, PPIG, PPM1K, PPP1R2, PPP1R37, PPP2R5C, PPP4R3B, PPP6C, PRAM1, PRDM15, PREX1, PRKAG2, PRKAR1B, PRKCH, PRPF4, PRR5, PRR5L, PSD4, PSMD1, PSMD13, PSTPIP1, PTK2B, PTP4A3, PTPN18, PTPRM, PTTG1IP, PUS3, PXK, PYGB, PYHIN1, QTGAL, RAB11FIP3, RAB1B, RAB29, RAB31, RAB38, RAB3IL1, RAB5B, RABEP1, RAD52, RAD54B, RAI14, RALGDS, RAP1A, RASA4, RASGRP3, RASSF4, RB1, RBAK, RBBP4, RBL2, RBM19, RBM34, RBM41, RBMS1, RCC2, RCL1, RCSD1, RDH13, RESF1, RGS12, RHBDF2, RHEX, RIC3, RIGI, RMI2, RNASET2, RNF141, RNF144B, RNF167, RNF168, RNF44, RNPEP, RPAIN, RPL28, RPL31, RPS11, RPS16, RPS2, RPS6, RPSA, RRBP1, RUBCNL, RUFY1, S100B, SAMD10, SAMD9, SAMSN1, SAP30L, SARDH, SAYSD1, SCML4, SCRN1, SCRN2, SDHA, SEC11C, SEC13, SEC14L1, SEC22B, SEMA4D, SERPINA1, SERPINB1, SERPINB6, SERPINB9, SESTD1, SETDB2, SH3BGRL2, SH3BP2, SH3BP5, SH3PXD2B, SH3TC1, SHISAL2A, SHLD1, SHMT1, SIGLEC1, SIGLEC12, SIGLEC5, SIPA1L2, SIRAL2, SIRPA, SIRPB1, SIRPB2, SIRT2, SKIC2, SKP2, SLC11A1, SLC12A7, SLC12A8, SLC16A3, SLC16A4, SLC17A5, SLC1A3, SLC1A5, SLC1A7, SLC22A4, SLC22A5, SLC25A13, SLC25A29, SLC25A37, SLC25A38, SLC25A5, SLC35E2B, SLC36A1, SLC37A2, SLC39A11, SLC39A8, SLC43A2, SLC45A4, SLC46A3, SLC67A1, SLC68A1, SLC71A2, SLC7A11, SLC7A5, SLC7A7, SLC7A8, SLC9A3, SLC9A4, SLC9A8, SLCO3A1, SLF2, SLFN12, SLFN12L, SLFN5, SMARCD1, SMC2, SMCO4, SMPD1, SMYD5, SNAP29, SNAPC4, SNED1, SNU13, SNX19, SOAT1, SOWAHD, SP100, SPATA2, SPATA20, SPG7, SPI1, SPON2, SPPL2B, SPSB1, SPTBN5, SRGAP2B, SS18, STAT1, STEAP4, STIM1, STK24, STRIP2, STX11, STX1A, STX2, SULT1A1, SUMF1, SUMF2, SYNJ2, SYNM, TACSTD2, TADA1, TAF2, TANGO2, TAP1, TAP2, TARP, TAX1BP1, TBC1D2, TBC1D4, TBC1D8, TBC1D9B, TBXT, TC2N, TCFL5, TECPR2, TENM1, TES, THBS1, THEM4, THEMIS2, THUMPD1, TIA1, TIFA, TIGIT, TIMM44, TLDC2, TLR8, TM7SF3, TMA16, TMEM14A, TMEM156, TMEM176A, TMEM176B, TMEM220, TMEM244, TMEM268, TMEM273, TMEM44, TMEM51, TMEM63A, TMEM71, TMTC4, TNFRSF10A, TNFRSF10D, TNFRSF1B, TNFRSF6B, TNIP1, TNK2, TNS1, TP53INP1, TPCN2, TPM1, TPP2, TPST2, TRA2B, TRAP1, TRAPPC12, TRAPPC9, TREM1, TREML4, TRIAP1, TRIM16, TRIM26, TSGA10, TSNARE1, TSPAN3, TTC12, TTC3, TTC39B, TTYH2, TTYH3, TUBG2, TXN, TXNRD2, TYW1, TYW1B, TYW2, UBA2, UBA52, UBASH3A, UBE2A, UBE4B, UBR5, UBXN4, ULK3, UPF3A, USP14, UTP14C, UVSSA, VAC14, VARS2, VASH1, VHL, VMAC, VNN1, VNN2, VPS41, VPS53, WARS2, WDFY1, WDR11, WDR5, WNK1, WNT5A, WRNIP1, WWC2, WWC3, XIAP, YBEY, YTHDC1, YTHDC2, YWHAZ, ZBTB49, ZC3H12D, ZDBF2, ZDHHC20, ZFC3H1, ZFP28, ZFP3, ZFP36L1, ZFP90, ZFYVE28, ZHX2, ZKSCAN7, ZNF100, ZNF107, ZNF155, ZNF185, ZNF208, ZNF25, ZNF28, ZNF283, ZNF302, ZNF320, ZNF331, ZNF33B, ZNF502, ZNF506, ZNF516, ZNF528, ZNF580, ZNF589, ZNF598, ZNF605, ZNF611, ZNF641, ZNF701, ZNF718, ZNF772, ZNF793, ZNF80, ZNF805, ZNF83, ZNF84, ZNF879, ZNF880, ZSCAN18

Column: srep21134-s2.csv--Edsgard_et_al_Detection_and_validation_of_condition-dependent_and_static_allele-specific_expression_in_human_primary_white_blood_cells_from_un-phased_RNA-seq_data
Caption: Supplementary Table S2
Genes (161): ABCC1, ADA2, ADGRE3, APOL2, ARAP1, ARL5B, ARRB2, ASAH1, ATP13A3, BLMH, BSG, BTN3A1, C19orf12, CA2, CAMLG, CAST, CD101, CD14, CD22, CD300E, CD52, CD82, CD93, CHST11, CHSY1, CNDP2, CNOT11, CPM, CSF1R, CSGALNACT1, CTSB, CTSC, CUX1, CXCL16, CYFIP2, CYTH4, DAPP1, DGLUCY, DOK3, EIF2A, ELMO1, FAM20C, FCAR, FCGR3A, FYB1, GAA, GAS7, GBP3, GGA2, GLRX, GOLGA4, GPNMB, GRAMD1A, GSDME, GSR, HCAR3, HECTD1, HLA-B, HLA-C, HLA-DQA1, HLA-DRB1, HTT, IL7R, IQSEC1, IRF2, IRF4, IRF8, ITGB2, IVNS1ABP, KIAA0040, LCP2, LHFPL2, LILRA1, LILRB1, LILRB2, LILRB3, LILRB4, LPAR6, MAN1A2, MANBA, MANBAL, MAP3K5, MED16, MEFV, MEGF9, MGRN1, MKRN2, MS4A7, MUS81, MYOF, NCF2, NPC1, NUP210, NXF1, ODF2L, OSBPL7, P2RX7, PANK3, PAQR8, PARP12, PARP4, PDE4DIP, PGD, PICALM, PIM1, PKN1, PLXND1, PPP2R5A, PPP3CC, PSME4, PTK2B, RAC1, RALB, RFC1, RIGI, RNF166, RNPEPL1, SAMSN1, SDC2, SELL, SERPINA1, SGPL1, SIGLEC5, SLC12A7, SLC25A19, SLC43A2, SLFN5, SMCO4, SP140L, SPATA13, SPMIP2, SRP68, SRSF11, STAT6, STEAP4, SULF2, SULT1A1, TAP2, TARP, TASOR, TBC1D10A, TBXT, TECPR2, TLR1, TMEM123, TMEM176A, TMEM176B, TMEM50A, TNK2, TNS3, TOR1B, TPR, TREM1, TRPM2, TSPAN17, VASH1, VIRMA, WDFY1, WDR11, WWP2, ZMIZ2

Column: srep21134-s7.csv--Edsgard_et_al_Detection_and_validation_of_condition-dependent_and_static_allele-specific_expression_in_human_primary_white_blood_cells_from_un-phased_RNA-seq_data
Caption: Supplementary Table S8b
Genes (1158): A4GALT, ABCA1, ABCC5, ABHD12, ABHD17A, ABHD3, ABO, ABR, ACAD10, ACAD9, ACADM, ACBD4, ACO1, ACO2, ACOT9, ACP6, ACSS1, ACTN1, ADA2, ADAM17, ADAM19, ADAMDEC1, ADAMTS14, ADAP1, ADAR, ADARB2, ADAT1, ADCY9, ADGRE1, ADGRE2, ADORA3, AFDN, AFF3, AFG2A, AFG2B, AGMAT, AHRR, AK3, AKT3, ALKBH3, ALKBH5, ALMS1, ALOX12, ALPK1, AMACR, AMPD3, AMZ1, ANAPC2, ANK3, ANKDD1A, ANKLE2, ANKRD22, ANKRD28, ANKRD33B, ANKRD36B, ANKRD55, ANKRD9, ANPEP, ANXA6, AOAH, APIP, APOE, APOL1, APOL2, APOLD1, AQP9, ARAP1, AREL1, ARF4, ARHGAP22, ARHGAP25, ARHGAP9, ARL1, ARL14EP, ARL3, ARL6IP6, ARNT2, ARPC2, ARPC5, ARPIN-AP3S2, ARRB2, ARSA, ARVCF, ASAH1, ASB13, ASRGL1, ATAD1, ATG16L1, ATG7, ATP11A, ATP8B4, ATP9A, AXIN2, B3GALNT2, B4GALT4, BAIAP2, BAIAP2L1, BANP, BBS12, BCAS4, BCL2A1, BCL3, BICDL1, BID, BIN3, BKGD, BLTP3A, BOD1, BRD9, BRWD1, BTN2A2, BTN3A1, BTN3A2, BTNL3, C10orf88, C11orf21, C14orf132, C1QL3, C1orf174, C1orf52, C2CD4A, C3, C3AR1, CA12, CA13, CAND2, CAPZB, CARD11, CARD8, CARD9, CARMIL3, CARS1, CARS2, CASP1, CASP5, CASP8, CAST, CATSPERG, CBL, CBLN3, CBR3, CBS, CCDC127, CCDC183, CCDC69, CCDC82, CCDC93, CCHCR1, CCL18, CCL24, CCT7, CCZ1B, CD101, CD109, CD151, CD163L1, CD22, CD247, CD44, CD48, CD58, CD59, CD80, CD93, CD96, CD99, CDC16, CDC25B, CDCP1, CDH4, CDIN1, CDK11A, CDK11B, CDK5, CDK5RAP2, CDKL1, CENPK, CEP20, CERK, CES1, CHCHD5, CHI3L1, CHI3L2, CHMP1A, CIAO3, CLCN7, CLEC12A, CLEC2D, CLEC4D, CLIC2, CLMN, CNDP2, CNOT3, CNPY3, COG6, COL18A1, COL23A1, COL5A3, COLEC12, COLGALT2, COMMD2, COQ3, CPA5, CPAP, CPNE5, CPNE7, CPSF1, CRISPLD2, CROCC, CRTAP, CRY1, CRYZ, CSF1, CSF1R, CSGALNACT1, CSNK1D, CTR9, CTSB, CTSC, CTSF, CTSH, CWF19L1, CWF19L2, CXCL1, CXCL16, CXCL8, CYB5A, CYBA, CYFIP1, CYLD, CYP4F3, CYP4V2, CYREN, CYRIA, CYTH4, D2HGDH, DAB2, DAGLA, DAPK1, DAPP1, DBH, DCHS1, DCPH1, DCPS, DCTN2, DCTN5, DCUN1D4, DDR1, DDX11, DDX5, DDX50, DDX60L, DENND2D, DENND3, DGKQ, DHRS4, DHRS4L2, DHTKD1, DIP2A, DIS3L, DLG5, DMAC2, DMAC2L, DNAAF1, DNAJB6, DNM3, DNTTIP1, DOCK11, DOCK9, DSC1, DTX2, DUSP4, DYNC1LI2, DYSF, E2F2, E2F4, ECHDC3, EDEM1, EDN1, EEA1, EED, EEF1A1, EHD2, EI24, EIF2AK2, EIF3B, EIF5, EIF5A, EIF6, ELK4, ELL, ELOB, ELOVL5, ELP2, ENDOD1, ENDOU, ENOSF1, EOGT, EPHX2, EPPK1, EPSTI1, ERAP1, ERAP2, ERGIC1, ERICH1, ERN1, ERV3-1, ESYT2, ETFB, ETFRF1, ETS1, ETS2, ETV6, ETV7, EVC, EXOC3, F5, FAM107B, FAM120B, FAM194C, FAM20C, FAN1, FBN2, FBP1, FBRSL1, FBXO25, FCAR, FCGBP, FCGR2C, FCHO2, FCHSD2, FCN1, FCRL3, FCRL6, FES, FGD3, FLNB, FLYWCH1, FMN1, FMN2, FN1, FN3KRP, FNIP2, FRA10AC1, FRG1, FRMD8, FTSJ3, FUCA1, FURIN, FYB1, FYCO1, FYN, GAA, GAB3, GAK, GALM, GARRE1, GBP1, GBP3, GCLC, GDI2, GFER, GFPT2, GGT5, GLIS3, GLT1D1, GLTP, GLUL, GM2A, GMCL1, GMCL2, GMIP, GNA12, GNAI3, GNAS, GNG2, GNLY, GNPDA2, GOLGA8A, GPR180, GPR35, GRAMD1A, GRB10, GSDMB, GSDMD, GSDME, GSE1, GSPT1, GSTCD, GTF2B, GTF3C2, GTPBP10, GTPBP3, GTPBP6, GYPC, GYS1, HAGH, HASPIN, HBEGF, HCLS1, HDAC2, HDAC4, HDAC7, HDHD5, HEATR3, HEATR6, HELB, HERC2, HFE, HIC2, HIF1A, HIP1, HK2, HLA-A, HLA-B, HLA-C, HLA-DOB, HLA-DPA1, HLA-DPB1, HLA-DQA1, HLA-DQB1, HLA-DRA, HLA-DRB1, HLA-F, HMGN1, HMGN4, HOXB2, HOXB3, HPGD, HPS1, HS1BP3, HS3ST3B1, HSD17B7, HSF1, ICOSLG, IDI2, IDO1, IDO2, IDS, IFI44L, IFI6, IFNAR2, IFT140, IGFLR1, IGHMBP2, IKBKE, IKZF2, IL13, IL13RA1, IL18RAP, IL1B, IL1R1, IL1RN, IL32, IL9R, ILK, INF2, INSIG1, INSR, INTS10, INTS9, IQCB1, IRF2, IRF4, IRF5, IRF8, ITGAE, ITGAL, ITGB1BP1, ITGB2, ITGB3, ITGB8, IVNS1ABP, JAK3, JAML, JAZF1, JUP, KANK2, KANSL1, KATNAL2, KCNC3, KCNE1, KCNMB3, KCNQ1, KCTD20, KIAA1671, KIF19, KIR2DL1, KIR2DL4, KIR2DS4, KIR3DL1, KIR3DL2, KLF2, KLHDC4, KLRB1, KLRC2, KLRC3, KLRC4, KMO, KNOP1, KRAS, KRT72, KRT73, L3HYPDH, L3MBTL4, LAMB3, LAMP2, LAMP3, LAP3, LCP1, LDLR, LDLRAD4, LDLRAP1, LGALS9, LGALS9C, LGMN, LILRA1, LILRA6, LILRB1, LILRB2, LILRB3, LIMS1, LINS1, LIPA, LIPT2, LITAF, LMF1, LMTK2, LOC728392, LPCAT1, LPCAT2, LPIN1, LPL, LRFN3, LRPAP1, LRRC14, LRRC23, LRRC28, LRRC59, LRRC61, LRRN2, LSG1, LSM7, LSS, LTA4H, LYN, MAD2L1, MAF, MAGOHB, MAN1C1, MAN2A1, MANBA, MAP2K2, MAP3K3, MAP3K5, MAP3K7CL, MAPK11, MASTL, MB21D2, MC1R, MCOLN2, ME3, MED15, MED16, MED24, MEGF6, MEI1, MFGE8, MFHAS1, MFN1, MFSD12, MFSD6, MGAM, MGLL, MGRN1, MIB2, MICA, MICB, MICOS10, MKNK1, MKNK2, MLC1, MLIP, MLKL, MMD, MMP19, MMP25, MMP9, MPC1, MPHOSPH6, MPRIP, MRE11, MRI1, MRPL17, MRPS2, MRPS22, MS4A1, MS4A14, MS4A7, MSH4, MSI2, MSR1, MTERF4, MTG2, MTMR3, MTNAP1, MTRF1L, MTSS1, MTUS1, MUL1, MVD, MX1, MYBL2, MYH11, MYH3, MYO15B, MYO1F, MYOM2, N4BP2L1, NAA60, NACC2, NADSYN1, NAGPA, NAMPT, NAP1L4, NAPB, NAPRT, NARF, NBPF1, NBPF14, NBPF9, NCALD, NCBP2, NCR3LG1, NDUFA10, NDUFB1, NECTIN2, NEFH, NEU4, NF1, NFATC2, NFIC, NFKBIE, NFXL1, NHP2, NINJ1, NINL, NIPAL2, NLRP1, NLRP2, NLRP3, NLRP6, NME4, NMI, NMNAT3, NMT2, NOC4L, NOL11, NOTCH2, NPC1, NPEPPS, NPL, NPTXR, NQO2, NRP1, NSUN4, NT5DC2, NTSR1, NUP85, OAS1, OBSCN, ODF2, OGFOD3, OLFM4, OPN3, OR52N4, ORM1, OSBP, OSBPL5, OSCAR, OSGEP, OXR1, P2RX1, P2RX4, P2RX7, P2RY1, P2RY13, P2RY2, PABPC1, PADI2, PALD1, PAM, PARP12, PARP14, PARP15, PASK, PATJ, PBLD, PCDH12, PCGF3, PCMTD2, PCSK7, PDE4D, PDE4DIP, PDE5A, PDIA3, PDIA4, PDPN, PDPR, PECAM1, PER3, PEX6, PFKP, PIDD1, PIGA, PIGB, PIGH, PILRB, PINK1, PIP4K2A, PITPNA, PLA2G4C, PLA2G6, PLBD1, PLCG2, PLCXD1, PLD1, PLD3, PLEC, PLEKHG2, PLEKHN1, PLPP6, PLSCR1, PLXNB2, PLXND1, PMF1-BGLAP, PMP22, PNMA3, PNPLA2, PNPT1, POC1B, POC5, POFUT3, POLE, POLR2J, POMP, POR, POU6F1, PPIE, PPIG, PPM1A, PPM1K, PPP1R2, PPP1R37, PPP2R5C, PPP4R3B, PPP6C, PRAM1, PRDM15, PREX1, PRKAG2, PRKAR1B, PRKCH, PRPF4, PRR5L, PSD4, PSMD13, PSTPIP1, PTK2B, PTP4A3, PTTG1IP, PUS3, PXK, PYGB, PYHIN1, QTGAL, RAB11FIP3, RAB1B, RAB29, RAB31, RAB38, RAB3IL1, RAB5B, RABEP1, RABGGTA, RAD52, RAD54B, RAI14, RALGDS, RAP1A, RASA4, RASGRP3, RASSF4, RB1, RBBP4, RBL2, RBM19, RBM34, RBMS1, RCC2, RCL1, RCSD1, RDH13, RESF1, RFC1, RGS12, RHBDF2, RHEX, RHOH, RIC3, RIGI, RIN1, RMI2, RNASET2, RNF141, RNF144B, RNF167, RNF168, RNF44, RNPEP, RPAIN, RPF2, RPH3AL, RPL28, RPL31, RPS11, RPS2, RPS6, RPSA, RRBP1, RRP12, RRP7A, RTKN2, RUBCN, RUBCNL, RUFY1, S100B, SAMD10, SAMD9, SAMSN1, SAP30L, SARDH, SASH1, SAYSD1, SCD5, SCML4, SCRN1, SCRN2, SDHA, SEC11C, SEC13, SEC14L1, SEC22B, SEC31B, SEMA4D, SERINC2, SERPINA1, SERPINB1, SERPINB6, SERPINB9, SESTD1, SETD9, SETDB2, SETX, SGSH, SH3BGRL2, SH3BP2, SH3BP5, SH3PXD2B, SH3TC1, SH3YL1, SHC1, SHISAL2A, SHLD1, SIGLEC1, SIGLEC12, SIGLEC5, SIPA1L2, SIRAL2, SIRPA, SIRPB1, SIRPB2, SIRT2, SKIC2, SKP2, SLAMF8, SLC11A1, SLC12A2, SLC12A7, SLC12A8, SLC13A4, SLC16A3, SLC16A4, SLC17A5, SLC1A3, SLC1A5, SLC1A7, SLC22A4, SLC22A5, SLC24A4, SLC25A13, SLC25A24, SLC25A29, SLC25A37, SLC25A38, SLC25A5, SLC30A5, SLC35E2B, SLC36A1, SLC37A2, SLC39A11, SLC39A8, SLC43A2, SLC45A4, SLC46A3, SLC67A1, SLC68A1, SLC71A2, SLC7A11, SLC7A5, SLC7A7, SLC7A8, SLC9A3, SLC9A8, SLCO3A1, SLF2, SLFN12, SLFN12L, SLFN5, SMAD2, SMAD5, SMARCD1, SMC2, SMCO4, SMIM3, SMPD1, SMTNL1, SMYD4, SMYD5, SNAP29, SNAPC4, SNAPC5, SNED1, SNRPD2, SNU13, SNX1, SNX19, SOAT1, SP100, SPATA2, SPATA20, SPG7, SPI1, SPON2, SPP1, SPPL2B, SPSB1, SPTBN5, SRGAP2B, SRI, SS18, STAG3, STAT1, STEAP4, STIM1, STK24, STRIP2, STX11, STX1A, STX2, SULT1A1, SUMF2, SVEP1, SYNGR1, SYNJ2, SYNM, TAB2, TADA1, TAF2, TAL1, TANGO2, TAP1, TAP2, TAPBPL, TARP, TAX1BP1, TBC1D2, TBC1D4, TBC1D8, TBC1D9B, TBXT, TC2N, TCFL5, TDRD6, TECPR2, TENM1, TES, THBS1, THEM4, THEMIS2, THUMPD1, TIA1, TIFA, TIGIT, TIMM44, TJP3, TLR8, TM4SF1, TM7SF3, TMEM14A, TMEM156, TMEM170B, TMEM176A, TMEM176B, TMEM220, TMEM268, TMEM273, TMEM44, TMEM45B, TMEM51, TMEM53, TMEM63A, TMEM71, TMTC4, TNFRSF10A, TNFRSF10D, TNFRSF1B, TNFRSF6B, TNIP1, TNK2, TNS1, TOX, TP53INP1, TPCN2, TPM1, TPM2, TPP2, TPST2, TRA2B, TRAP1, TRAPPC12, TRAPPC9, TREM1, TREML4, TRIM16, TRIM26, TSGA10, TSNARE1, TSPAN3, TTC12, TTC3, TTC38, TTC39B, TTYH2, TTYH3, TUB, TUBG2, TXN, TXNRD2, TYW1, TYW1B, U2AF1L4, UBA2, UBA52, UBASH3A, UBE2I, UBE2L6, UBE2N, UBE4B, UBR5, UBXN4, UHRF1, UPF3A, USP14, UTP14C, UVSSA, VAC14, VAPB, VARS2, VASH1, VHL, VMAC, VNN1, VNN2, VPS41, VPS53, VSIG8, WARS1, WARS2, WDFY1, WDR11, WDR5, WNK1, WNT5A, WRNIP1, WWC2, WWC3, XBP1, XCL2, XRRA1, XXYLT1, YBEY, YTHDC1, YTHDC2, YWHAZ, ZBTB33, ZBTB49, ZC3H12C, ZC3H12D, ZDBF2, ZDHHC20, ZFC3H1, ZFP14, ZFP36L1, ZFP57, ZFP90, ZFYVE28, ZHX2, ZKSCAN7, ZMYND11, ZNF100, ZNF107, ZNF143, ZNF155, ZNF208, ZNF25, ZNF28, ZNF283, ZNF302, ZNF320, ZNF331, ZNF33B, ZNF506, ZNF516, ZNF528, ZNF546, ZNF579, ZNF580, ZNF589, ZNF597, ZNF598, ZNF605, ZNF611, ZNF641, ZNF701, ZNF718, ZNF77, ZNF772, ZNF780A, ZNF793, ZNF80, ZNF805, ZNF83, ZNF84, ZNF879, ZNF880, ZNF883, ZSCAN18
